Paper: PMC6478913
Gene lists read by software from the paper's tables and supplementary files (Rummagene). Names were converted to human gene symbols, whatever the organism studied; row order is not kept.

Column: 41467_2019_9806_MOESM5_ESM.xls-GF_Black-Red_DE-Gene_Symbol
Caption: networks with potential roles in feather development and pigmentation (Supplementary Fig. 3, Supplementary Data **1**)  Supplementary Data 1
Genes (1084): NPAT MBTPS1 MINDY1 KCNG4 SQSTM1 ZBTB47 IPO8 PTPN22 ZMYND11 LTB4R ASS1 MC1R NODAL UROD NT5DC2 SMCHD1 NEO1 VNN2 ADGRB1 TMEM196 NLRP12 PLPP5 CAMK4 ITFG2 NEMP2 ADAT1 PPP2R5A FASLG SREBF2 MC4R FMNL3 CD302 ALDH18A1 MREG PRDM8 CA5A SLC49A3 RUNDC3B SLCO2B1 CPNE1 SACS RPS6KA6 CDC42SE1 ZC4H2 PPP1CB NFE2L1 CNPY1 LRRC1 SYNGAP1 NECAB2 HNF1B GCC2 SLC14A1 CRHBP DGCR2 RFC4 ELAVL4 GTPBP2 MGAT5 BPHL HEATR5A MACROH2A1 CDR2 IGF2 PDCD2L ZCCHC2 EVI2A MELTF PRKCA BPNT2 IFNB1 RPL5 ARMC3 DAG1 AVP ARF4 FOXN3 ADH1B MNX1 VDR SLC37A2 CCDC138 BAIAP2 WDR18 BBLN MYO15B NUDT15 BRPF1 CLNS1A KLF11 INTS9 SLC5A12 ANP32E NAGPA SARM1 PNKD CLRN1 PRRT2 SLC39A12 AK3 DLG3 CERKL CFL2 PPP1R12A SKIC8 CAMKK1 GDF11 ACAP2 NCAM2 MICOS10 EFCC1 GZF1 CUL5 CAPN6 FAHD2B PHF21A RAI14 LRRC40 TNFRSF4 PTCHD3 NINJ1 EMC7 SERTAD4 BCLAF1 MTO1 NOD1 PITPNM3 GPR55 RADIL CCDC42 MICALL1 KDM2B CNIH3 UNC119B IDE EPB41L4B RGS14 ADD2 MCU SLC6A5 ASCC3 ZMIZ1 DRP2 ITGA11 PANK4 DCLRE1C OAS1 DNAI2 PRMT8 ABCC8 UBE2B PPIL3 NAA11 U2SURP ERGIC2 TGM2 ZNF143 CRIP2 RHOC PSEN1 RASA1 IL1RAP SHISAL2A PAPOLA STEAP4 ACTR3B BPIFB2 SURF1 NME8 CEBPD IL5RA MFN2 ACTG2 CAND1 NTN1 SIRT3 IARS1 OGG1 ADAM10 MSGN1 SERPINB5 DMKN CA3 CLEC3A RNMT SEMA3A PLPP3 UVSSA CSNK2A1 CRACD KLHDC7A EEF2K ZNF770 LRP2BP SNN CCDC186 SCO1 QTMAN ZNF281 RALGAPA1 HOXA4 AQP12A CYLD IL4I1 HDHD5 CD36 ERP29 BRCA2 CDV3 COG8 TAOK1 SNAI2 HOXB5 SLC39A9 PIK3CD ACOD1 ESYT2 RMI2 LGR4 GAREM1 COX7A2 TENM4 STK10 AKAP17A SACK1H FDXR COX7C P3H3 GRPR FBXO44 SHTN1 COLEC11 EML4 GJA4 SLC22A2 TOP2B BPGM TP53INP1 GJB1 SLC39A6 CARD11 GTF3C4 NDUFAF3 PHYH EXOSC2 THSD1 UBAP2L SHISAL1 RNF14 UBE2G2 RBP4 STT3A CALHM4 FZD10 DOCK8 RPL21 DCXR KIAA1217 CMYA5 IL9R EIF2B5 VPS13A ILDR2 PPP4R3B SLU7 HSD11B2 CPA1 FER LRCH2 KANK4 CHORDC1 CYTIP PDE4B FICD FAM120A OCRL SLC22A5 HMSD CLPS STRA6 COPS2 SUFU SH3BGRL3 XYLT2 MIB1 SLC4A7 CLEC3B RAD54L YAP1 NRG3 GASK1A TMC7 YJU2 ARL4A DHX32 XRN1 THSD7B GAA CLSPN TMEM18 BEND5 C7orf57 ZNF280D TULP4 FGF13 FAM110C PGAP1 GRIP1 KMT2E SLC16A14 LEFTY1 SPHKAP CNNM4 LDB2 DNAJC14 CEP128 TTC32 SLC25A13 SLC16A10 MRPL30 NFYB THPO NCOA3 COTL1 ARMC1 MLN CLDN22 DDX5 NPRL2 ARID4B FBXW10 SESN1 BHLHE41 STEAP3 WARS2 TTLL5 SYT14 RNF17 TBPL2 WDR3 KAT2B GALNT1 MYO7B RNF13 DACH1 ARID5A ANXA2 METAP1 ABHD12 EPN3 PODXL2 CSGALNACT1 POLDIP3 RCAN2 SNX25 NAV2 ZC3H12B TGFBR2 IL13RA2 TRAPPC8 PPARG HK2 LYRM4 NACC2 KRIT1 IMMT DUSP28 MAP1S PLOD2 NDE1 IL2RG ARL6 VEGFC CDHR1 SYBU GNPTG EPHA6 MTMR1 CCNQ UQCR11 TMEM98 ARPC5L JAK1 IRAG1 CSE1L MIA3 MPDZ ASF1A HSPA2 RFLNA PALD1 PCF11 AMPD1 SLC43A3 PLEKHA5 PPFIBP2 COG6 ADGRG1 LRRTM3 AQR PALMD SMYD4 MYCL PIGX TACC3 FAM110B SCARB2 ZNF488 SLC44A5 STT3B STK24 RAB28 SLC37A1 SHC4 GALNT5 ERCC3 KIDINS220 RELL2 MRPL47 AADAT SLC25A42 EBF3 INPPL1 WASF3 RBBP4 LRRC14B SAMD10 ZNF511 EP400 CDK19 SAMD7 CTSB CCK HIRA PIAS1 SF3A1 CARHSP1 HSPA9 SLC13A2 ADAMTS3 TRIM62 CFAP97 ALKBH2 TUBGCP3 DRC3 KAT2A HYAL1 TSHZ2 GARNL3 IRS1 CACHD1 RGS20 CENPP PTPN11 CRLF2 FBXO30 KLHL22 IKZF5 COX6A1 COMT NDUFS6 SUGT1 HOXB3 ZP1 SMPD3 FREM2 IHH TNFRSF6B SCML4 NDUFAF5 CXADR MPL SYNJ2 TP63 TBX4 ABO KMO ATP11A MYOM2 HIPK3 RDH5 C2orf69 UBE3A LRP5 MAP1B POM121 PTPN14 COLEC12 DSP ST3GAL6 CNIH4 TPTE AGPAT1 WWC3 IL10RB INSM1 PARD3 POSTN TBXT PLPBP RAPSN TTC8 DCST1 BZW2 AGBL1 KBTBD2 ULK2 KL RPAP3 PAPLN PTPRF KARS1 KLHDC4 LHPP OPCML FBXL7 HMGCLL1 M6PR CYB5D2 SPAST DNAJC27 MORC2 PRKDC CDH10 PIGW NIPA1 LMX1B ENPP4 GIP NFATC3 B3GALT4 COG3 YPEL5 GNAT3 BMPR1A CHURC1 KDELR2 LPAR6 P2RX4 PPP1R14C CFAP58 CHIC2 NUCB2 NCKAP1L EPHX1 AGBL2 MPG ZFC3H1 C1QTNF5 SEC63 NLRC5 DRAM2 ACAD10 PALM2AKAP2 HEPACAM2 FHIP1A WHAMM EIF3A PDS5A POLR3G LPAR1 SEPTIN4 DLGAP4 SH3BP2 IL17D TTC24 LMNB1 USP36 OTUD1 CEP83 DEPDC1B IFNLR1 CATIP WIZ DGKG OTOP1 HIKESHI CDKL5 CNGA1 JUN CREB3L2 DDX41 SLF2 SKOR1 MED28 SKIDA1 CD3D CCNH TRPV5 LRP2 GATA2 GLI2 MTHFSD HCN1 TMEM115 LACTB2 DCBLD2 SCARF2 PSMC1 PDE1A OPRK1 HAND2 AIG1 HLA-DPB1 SH3KBP1 LITAF GRHL2 VIT ACTR1A RYR2 AKAP7 TAF1B ARFIP2 MEF2A CDYL SPRY1 SLC38A2 C1QC KPNA2 SAMTOR CHST10 MAP3K1 IQGAP2 DIAPH3 SLC41A1 ZNF654 RUSC1 HINT2 SLC25A29 EBF1 OXT ZMPSTE24 VASN FBXO41 TARS1 NDUFAF2 GOT2 DYRK2 FBXO8 CC2D2A MYL1 VCP DAP3 IL6 ECHDC1 SLC26A7 RMDN3 TRAPPC4 MEP1A TBX22 CYB561 SPSB4 FGF14 VIL1 ONECUT1 PLCB4 TMED10 GP9 MOCOS TMOD2 MAN2B2 PHC1 RPS23 CTLA4 AFF2 DGUOK CSNK1G2 VPS11 MKLN1 SELENOI NFXL1 PMPCB DNASE2B MMP2 MOB4 FKBP10 TINAG HSP90AA1 ARL15 DOCK10 MMADHC MRPL24 DUSP7 GPR119 SYT10 DIS3 MED16 CYSTM1 APOLD1 EXOSC7 ZC3H18 APBB2 ADD1 PCBP4 TRAF2 LCLAT1 C2CD2 FNBP1L TSSK3 TRH HHAT ATP5MC3 ARHGAP5 PHYHD1 SLC17A8 KDR SPAG1 NOTUM ATP2C1 TSNAX RWDD1 PADI4 FABP4 PPIP5K2 PDZD8 ITPA FECH KIAA2013 MYO15A ATP5F1A FTCD TMTC2 CYP39A1 VCAN NOBOX SCTR ZNF839 SOX30 H2AJ SCAPER CNKSR1 TPST2 RBBP7 OSBPL5 DENND4C TMEM245 USPL1 ERBIN C19orf12 MCPH1 TMEM234 NOX1 CALML5 L3HYPDH CRIM1 LAMP2 GNPTAB SLC1A6 MKNK2 MAPKAPK5 CUL2 ASZ1 HAT1 DDX11 ADH5 SLC17A6 CAMK2D GYS2 GSPT1 STC1 BEND7 LAYN ACSL6 CCDC88A FBXL4 TRMT5 PLEKHA7 PDZRN4 ESRRB AP1G1 TRAF3 KCNJ9 MAT1A WASF2 NRDE2 TBX10 NRSN1 HSPB7 TOMM20 UTS2B NKX2-1 ALDH4A1 DHRS3 LURAP1L CMC1 GJD3 UBTF MED1 MTFP1 INHBC REPS1 MAFF SMCO4 SLC25A21 STX16 VTCN1 CRTAC1 PRKACB CYP8B1 CRTC2 SLAIN1 MPHOSPH10 SPTBN5 FGFR1OP2 TAPT1 KLHL13 TRAPPC2B ZMYND8 CLCN4 DIP2C ADGRF5 TM4SF1 WFIKKN2 PRKAB1 STOX1 UNC80 MEIOB LYAR ADAM23 WBP11 HS3ST3B1 PIK3R2 GALNT15 NUP188 KLHL4 FCGBP TASOR GATAD2A ERMP1 PRPF6 IGF2R FHIP1B SLC22A3 PARP11 TMEM117 SUSD5 UCHL3 FOLH1 SYN2 ODF1 IQGAP1 RNF113A TMPPE MST1 CCDC6 PDE6H LSM8 ALKBH4 MAPK8IP2 PIBF1 ASIC3 LPL VBP1 CKMT1A IRX2 ABITRAM MSMB COL4A1 PACRGL TUBD1 PODN LTBP1 POU6F2 CREBRF PTGR3 NR2F2 TNS3 LPP COX15 AP2B1 SLC10A2 ARVCF RAB33A METTL6 BMPR1B TIAL1 MPI STK40 PTX3 RTN1 TRRAP GNA12 ART1 TBC1D10A GGACT ELF2 MATK MXRA5 DDX4 LYPLA1 RPS6KA2 PPCDC PRDM14 CCNG1 PDCD5 GBA1 WDR44 GJA3 FBXO22 LARS2 PIGO TSLIG3B BCL2L1 ESF1 CD68 TACC1 FGFR2 INTS8 LBX1 PRPSAP2 IL1B FKBP1B RGS12 MECR DSG3 CCDC17 IKBKE SMCO3 TMEM130 ATP13A2 ENO2 NR5A2 SAT1 MKRN2 SREK1 SLC25A25 HECTD1 FDX1 CLDN12 CETP PACC1 KIF4A APPBP2 SHMT2 DMBX1 MOSPD2 CAPS2 SLC38A6 SLC7A6OS TFCP2 ZDHHC18 CASQ2 CIZ1 SLC5A1 KRR1 AGA MMEL1 KCNQ5 CCR9 B3GALT5 FLRT3 PUM2 TMEM240 KIAA1191 ENKD1 SYNJ1 KCNG3 UPRT A1CF PCNX4 KCNN1 N4BP3 D2HGDH CFAP54 CRISP2 KIAA0319 TNIP2 RLF AFTPH MYCBP2 SEPTIN11 ING3 SLC22A16 KBTBD11 TTC39C ABCF2 BRPF3 MTF1 MAP2K6 NUP54 PCNP GPR149 NUDT12 LRRC3 DBT RSPH3 NOMO3 LYRM2 ACP6 IPO13 GNS CHRDL2 SLC13A1 B9D1 ESRP2 GREB1L SS18L1 TRIP11 ANKRD46 SMAP2 KDELR3 ZBTB20 NEURL2 KCTD5 ERGIC3 HP1BP3 PIGA EPM2A CANX TAF4 RNF24 SPDL1 JAKMIP3 MMP24 NUBP2 CKAP5 NEK4 PGRMC2 ASPA IL2RA MISP IGSF11 CACNG2 NCBP3 HSPA4L USP9X EP300 DZANK1 BRF1 NID2 TBC1D5 CLPTM1L OPA1 NOG GPT2 HAVCR2 SLC1A1 GPAM SEC11C CAV1 CHRNA3 TTC39A EGFR PNRC2 SMAD5 CUL9 TRAF5 SNTG2 FAM222A NUP160 FUNDC2 USO1 ASNS CCDC32 GNB1 NKAIN4 PPM1D MCAT IL9 NGF C1D SHOC2 SLC25A22 RCOR3 CDH19 CCNB3 ENPP6 NKIRAS2 LARGE2 CCM2L CERK MGAT4B PPP2R5D AMY2B ATP11B AP1S2 ELAPOR1 SMARCAL1 DRD1 MST1R PLA2G12A SH3YL1 LIF BROX

Column: 41467_2019_9806_MOESM5_ESM.xls-GF_Black-Red_DE-UniProt_Gene_names; 41467_2019_9806_MOESM5_ESM.xls-GF_Black-Red_DE-UniProt_Gene_names_1
Caption: networks with potential roles in feather development and pigmentation (Supplementary Fig. 3, Supplementary Data **1**)  Supplementary Data 1
Genes (851): SLC25A21 SUGT1 RASA1 SUFU PSEN1 PHYHD1 CUL5 CARD11 FBXO30 TTLL5 WWC3 MOCOS BMPR1A MIB1 TRAPPC4 DIP2C NUP160 LPAR1 VPS11 SACS CNIH4 VIL1 USO1 SLC49A3 U2SURP ERCC3 ARMC3 LY75 ZMPSTE24 BMPR1B SYBU TMEM35B CAPS2 TBX22 FLRT3 GTF3C4 IL2RG AFF2 POLDIP3 DAG1 PODN ASZ1 UNC119B DUOXA2 SHOC2 AP1G1 ENPP6 PDE4B VDR ERMP1 RPL39 SMCO3 TMEM98 MEI4 GARNL3 ACTR1A SACK1H RRP7A TGM2 UCHL3 MTMR1 FABP4 MCAT RPAP3 SYN2 CRISP1 SEC11C PRKAB1 ASIC1 MREG CYLD CCK C7orf57 NUBP2 SLC22A5 DLG3 CYP39A1 CLPS VIT EPHA6 SMPD3 UBLCP1 FBXO22 CDHR1 NOG NINJ1 LTBP1 CAV1 KMO LPP MACROH2A1 TULP4 LRP2BP RMDN3 ARF4 GNPTAB BRCA2 PIBF1 LYAR MAT1A PPIP5K2 CSE1L SLC6A5 CRIP2 BPGM ACAP2 NME8 H2AC20 SH3KBP1 SPDL1 GALNT15 CHIC2 IGF2 IRAG1 CSGALNACT1 AP2B1 TMEM240 COX7A2 TTC32 MOSPD2 ATP13A2 PGAP1 LARGE2 IL13RA2 TAF4 STX2 ESRP2 NRSN1 DRAM2 SURF1 LRRC14B PCNP SH3YL1 KIAA2013 TSNAX TAOK1 EML4 FGFR2 ITPA HSPA2 FGF13 AQR PPP1R12A ARFIP2 DDX5 ASNS OPCML ARL6 TMEM18 WDR44 KIAA1217 MAN2B2 WDR18 MYOM2 PALD1 PUM2 ALDH18A1 TNS3 CUL4B KAT2B VCAN MSMB PIGA KBTBD11 AKAP17A DMBX1 MAPKAPK5 PDZRN4 NDE1 EMC7 COLEC11 CALML5 RAB28 STK40 BZW2 CC2D2A LIF SLC37A2 DCLRE1C OSBPL5 RCAN2 NAGPA C2CD2 SLC41A1 RBBP7 LCLAT1 PDS5A RMI2 NFYB GOT2 SF3A1 GTPBP2 GP9 RALGAPA1 NOTUM EIF3A GGACT SLC16A14 RPL21 SLC1A6 ARHGAP5 PDE1A CDH19 PHC1 NRDE2 NDUFAF5 MMADHC GPR55 NEO1 MED28 FKBP10 FASLG CYB561 EP300 SYNJ1 MTHFSD KPNA2 SHISAL2A STT3A ART1 HP1BP3 SAMD10 KLHL22 FOXN3 MICALL1 DYRK2 COTL1 NEK4 TMPPE HDHD5 ADGRB1 ERGIC3 UROD POSTN ALDH4A1 NFATC3 MFN2 SNAI2 PPARG SHTN1 CACNG2 GJB1 IMMT KLF11 CENPP RAPSN SLC25A25 TMTC2 ASF1A CETP IGF2R CREB3L2 MYO7B NAV2 FBXO41 IQGAP1 PARP11 KLHL4 SLC26A7 SLCO2B1 CHRDL2 PDCD5 MPG XYLT2 ANKRD46 NUP54 ADAM10 WASF2 LGR4 MSGN1 DEPDC1B PPFIBP2 RCOR3 LRRC1 UTS2B CHRNA3 GPAM ACP6 SESN1 CYP8B1 PANK4 AADAT SAMD7 DUSP28 RBP4 IL5RA SPSB4 GJA3 RGS14 RUNDC3B LRRC40 FDXR CDC42SE1 MST1R TUBD1 B3GALT5 TMC7 DZANK1 PIAS1 SERPINB5 IPO8 PDE6H SELENOI NKX2-3 DCBLD2 NCBP3 FAM110B SQSTM1 XRN1 METAP1 MECR LMX1B MPI ALKBH2 VCP HCN1 KIF4A AIG1 HAND2 PCBP4 SEC63 ASS1 TMEM117 SLC22A16 SCARB2 MGAT4B TRAF3 PRPF6 SKIC8 GNPTG MYCL LAYN SAMTOR AGA ELAVL4 PLA2G12A CLNS1A FREM2 TP53INP1 KCNJ9 DCXR TMEM196 CHORDC1 C1QA CFAP99 JUN DIS3 CCNG1 TAF1B PMPCB RNF13 SLC22A3 SLC38A6 KMT2E LARS2 MCU PIK3CD MEIOB GRPR DDX11 ARL15 OASL RBM12 RDH5 PIGO DSP EXOSC2 NGF CXCL8 SYT14 MLN TOMM20 PLEKHA5 MELTF CFAP97 SLC25A13 M6PR MTO1 OCRL BROX CCNH RHOC NR2F2 PPCDC CAND1 PPM1D BCL2L1 NKX2-1 DHRS3 ELF2 GEMIN2 NT5DC2 ZNG1A THPO HIKESHI MORC2 DUSP7 HMGCLL1 TM4SF1 ZNF143 CDKL5 ATP5MC3 PPP2R5D DRP2 P2RX4 ZC3H12B PLPPR3 NCOA3 ZMYND11 C2orf69 RNF14 ADAT1 GNAT3 ARID4B ESRRB COG6 ARVCF LMNB1 TENM4 RGS12 CREBRF SPRY1 DIAPH3 PNRC2 SPHKAP KDM2B TRRAP FTCD FUNDC2 MMEL1 ATP11A LPL RAD54L TRIL PRSS57 SPTBN5 SCARF2 RPS6KA2 TBXT HNF1B LRP2 OTOP1 SNTG2 HSPA4L SNN SH3BGRL3 TOP2B TARS1 HIPK3 CYSTM1 CNNM4 ZNF488 FZD10 CLEC3A SLC1A1 SMAD5 EGFR PTPN14 DAP3 MEP1A RPL5 GPT2 MED1 ACOD1 PITPNM3 BAIAP2 LITAF PRPSAP2 AK3 RLF COX7C THSD1 TRAF5 CAPN6 ATP5F1A KDR OPRK1 CFAP58 PIGW PCF11 ABITRAM MC4R NDUFAF2 SCAPER SPPL2B NUDT12 IL1B PIGX STC1 BPHL SERTAD4 MMP2 SPAST STK10 KIAA1191 BCLAF1 CFL2 MATK PAPOLB CMC1 WBP11 EXOSC7 IL1RAP GLI2 CCDC6 C1D GBA1 LRP5 UBE2B PHYH PDZD8 ONECUT1 PTX3 SELENOF ERBIN CNGA1 ABCF2 PAPLN CRIM1 COLEC12 CCDC88A DOCK10 MAP1B RTN1 ST3GAL6 SMAP2 APOLD1 TACC3 ADD1 WASF3 TTC39A STX16 HINT2 IKZF5 KCNQ5 SCML4 CD36 TBC1D5 SLU7 SH3BP2 SYT10 METTL6 NACC2 GPR119 ASCC3 CERK ACSL6 DNASE2B SLC13A2 CACHD1 HSPA9 ABO DOCK8 PLPP5 NOD1 TMEM130 INTS8 FDX1 SNX25 MYCBP2 UBE3A TRIM62 TIAL1 PPIL3 ZNF770 CEP83 TP63 SLC5A12 EIF2B5 PLOD2 SIRT3 CNPY1 TMOD2 PLCB4 TRAF2 EBF1 KIAA0319 IL4I1 LPAR6 PODXL2 TRAPPC2 MGAT5 HSD11B2 SLC25A29 CRHBP ARMC1 PALMD VEGFC SMARCAL1 KBTBD2 PTCHD3 RYR2 BEND7 SLC39A9 LSM8 FGF14 ZDHHC18 STK24 CNIH3 LRCH2 BRF1 CDR2 GYS2 FER SMYD4 ANXA10 MTF1 NEMP2 ERP29 GALNT1 ING3 CRACD IRX2 JAK1 IHH SUSD5 CCR9 REPS1 EPN3 ECHDC1 GNA12 MKNK2 APPBP2 STT3B IQGAP2 MICOS10 GMNC INTS9 CCDC42 HOXA4 COX6A1 PACRGL KLHDC4 TINAG EBF3 KL SLC10A2 MPL SLC39A6 PCNX4 SLC44A5 LDB2 EPHX1 DRC3 RAI14 CDYL RGS20 MED16 RADIL TGFBR2 SYNJ2 WFIKKN2 KDELR3 TSLIG3B MEF2A TBPL2 NKAIN4 COL4A1 PHF21A ILDR2 KRIT1 TRIP11 STEAP3 SHC4 ARL4A SCO1 UQCR11 MKRN2 WARS2 PTGR3 SCTR CEBPD INPPL1 UBAP2L MRPL24 KRR1 AMPD1 HHAT CASQ2 SLC16A10 KCNG3 FKBP1B PALM2AKAP2 CYTIP AKAP7 LRRTM3 TRH PPP1R14C DENND4C QTMAN WDR3 ZBTB20 RPS23 SPATS2L BPNT2 NUDT15 YPEL5 SLAIN1 NIPA1 FBXL7 PPP2R5A ITFG2 KCNG4 NEURL2 CLPTM1L RBBP4 LYPLA1 UBE2G2 KLHL13 MAFF NFXL1 DBT TASOR PLEKHA7 LRRC3 TMEM245 EIF4E2 KIDINS220 COPS2 TMEM233 PLPBP CTLA4 CARHSP1 PRMT8 FNBP1L CSNK2A1 EEF2K NECAB2 ZNF281 PRKCA TTC39C RPS6KA6 TMED10 ENPP4 CAMKK1 RFC4 USP9X IDE COG3 GATAD2A CDK19 ZFC3H1 GNS BPIFB2 CTSB ATP2C1 TAPT1 ENO2 DDX41 HIRA MMP24 HOXB5 D2HGDH NPAT ADGRF5 SLC17A6 APBB2 INHBC SLC7A6OS GCC2 NR5A2 KAT2A CLEC3B CLCN4 PACC1 MTMR10 SS18L1 SHISAL1 MKLN1 PARD3 CAMK2D C1QTNF5 FBXO8 ABHD12 KCTD5 RWDD1 IGSF11 ADAM23 LHPP HAT1 BEND5 SEMA3A IARS1 MAP3K1 THSD7B NUP188 SLC25A22 DNAJC27 SREBF2 PSMC1 CPSF2 SAT1 HEATR5A FGFR1OP2 LYRM2 NCAM2 CCDC186 CANX VBP1 POU6F2 FAM110C USPL1 BRPF1 NTN1 ANP32E TRMT5 PTPRF CRLF2 SLC38A2 TTC8 GSPT1 MXRA5 AP1S2 CDH10 BRPF3 ALKBH4 ELAPOR1 DRD1 CYB5D2 CERKL JMJD8 MPHOSPH10 ENKD1 CHST10 EVI2A MBTPS1 SLC13A1 ZMIZ1 ASPA SLC37A1 ZC4H2 CLDN12 KARS1 GAA EPM2A FAM120A L3HYPDH CUL2 GRIP1 ABCC8 RAB33A HEPACAM2 NKIRAS2 HOXB3 NUCB2 CMTM3 CLRN1 TPST2 TSHZ2 ANXA2 SARM1

Column: 41467_2019_9806_MOESM5_ESM.xls-Fold_change_1_2-Gene_Symbol
Caption: networks with potential roles in feather development and pigmentation (Supplementary Fig. 3, Supplementary Data **1**)  Supplementary Data 1
Genes (653): CLRN1 RASA1 PPARG C1QC TMOD2 CHRNA3 MYCBP2 C1QTNF5 CETP PACC1 NAGPA NDUFS6 CLEC3A UTS2B CSNK1G2 PPP4R3B GYS2 PDE4B ZCCHC2 GDF11 CANX SLC25A21 KAT2B HECTD1 SCAPER ZMIZ1 DRD1 FTCD MEP1A A1CF IL6 SHOC2 NME8 RNMT SREBF2 NFYB EP300 COX6A1 SLC25A29 OTUD1 DBT IL13RA2 FGF13 LACTB2 PCNP SREK1 VTCN1 TRAF5 CYP39A1 KCNG4 ASZ1 PAPLN FGFR2 CAMKK1 MECR TRPV5 CCDC186 KDM2B VASN CDH19 SNTG2 PODN LITAF CCK NACC2 SLC38A6 RCOR3 CFAP54 RSPH3 MGAT5 MPL HSP90AA1 NUCB2 ARFIP2 DDX11 FOLH1 GJA4 TNIP2 HMSD STT3A SH3YL1 AKAP17A LPAR6 SAMD7 FAHD2B GOT2 MTF1 ADGRF5 UQCR11 ARHGAP5 CREB3L2 TARS1 AIG1 SCO1 DCBLD2 AVP NDE1 BROX ZBTB47 STRA6 SYT10 KCNQ5 DGCR2 CCDC6 HAVCR2 MLN RNF17 ELAVL4 RBBP7 DLG3 CERK GLI2 HYAL1 GRPR HAT1 SLC22A2 NLRC5 STEAP4 PLPP5 ATP5F1A DAG1 DACH1 COG8 LARS2 DNAI2 PRKDC DZANK1 CALHM4 FKBP10 ASIC3 DGUOK ZNF488 CUL5 TTLL5 CMYA5 FBXL4 PDS5A GRHL2 STC1 POSTN SPAG1 RBP4 ST3GAL6 EPB41L4B CFL2 LRRC3 VIT NDUFAF2 CHST10 SMCO4 NCKAP1L CEP83 ATP11B SLCO2B1 IFNB1 GJD3 PPP2R5D COTL1 RNF13 NKAIN4 ABHD12 MREG ODF1 CHURC1 LHPP WASF3 ATP13A2 PDZRN4 CHIC2 NOD1 CAV1 ACOD1 OPA1 SEC63 STK24 TMEM240 RLF MELTF PDE6H GALNT5 C19orf12 WASF2 EFCC1 SHC4 DCLRE1C USP9X ADD1 SUGT1 SHTN1 FBXL7 CREBRF FABP4 DOCK8 TUBD1 LTB4R BZW2 PPIP5K2 UBE2G2 PPP1R14C EXOSC7 ARMC1 GPT2 RHOC HLA-DPB1 NODAL VEGFC OPRK1 CERKL FICD EPN3 CDKL5 NLRP12 PPCDC ZNF770 IL10RB MYL1 COX7C SKOR1 CYSTM1 LRRC1 GNPTG TNFRSF6B SLC22A3 UROD DEPDC1B SLC37A1 TMEM117 SKIDA1 MIB1 FAM222A NOMO3 DIP2C TMTC2 SPTBN5 NEK4 LBX1 SELENOI LURAP1L HCN1 ENPP6 LYRM4 AGBL1 HSD11B2 LGR4 IL2RA ULK2 PTX3 SYBU CLDN12 HSPA2 CNPY1 PLEKHA5 SLC14A1 TP63 IKBKE P2RX4 SH3BGRL3 FBXO44 LYRM2 TTC32 ADAM23 TPST2 ITGA11 STOX1 DMBX1 SUSD5 METTL6 KRIT1 CRIM1 STK40 SIRT3 TMEM196 CCDC138 NIPA1 NT5DC2 MINDY1 CARHSP1 GNAT3 SCARF2 BCL2L1 EPHA6 SH3KBP1 EIF3A BPHL CLSPN CAPS2 DRC3 MPG SLC13A1 KPNA2 HEPACAM2 VPS11 ZNF281 NEURL2 WDR3 TTC39C MTFP1 TFCP2 TPTE PRPSAP2 RPL21 PACRGL CYLD PTPN14 MMEL1 KCNG3 NTN1 NRG3 JAKMIP3 GALNT15 CD302 TMEM130 AP1G1 MBTPS1 LPL SLC25A42 TTC24 PARD3 ITFG2 PTPRF VPS13A SLC16A14 SH3BP2 CDK19 CLEC3B SLC39A6 GALNT1 ZC4H2 MAP1S MAFF ACP6 FLRT3 EBF1 IDE GPAM FAM110B TINAG PGAP1 SLC25A25 ARVCF BEND5 RAI14 HOXA4 MC4R FGFR1OP2 COX7A2 CCM2L PHYH MKRN2 BMPR1B MAP3K1 QTMAN ENPP4 CNGA1 SHMT2 XYLT2 SMARCAL1 GPR149 ZFC3H1 PDE1A HEATR5A MICOS10 LPAR1 SYN2 RPAP3 SOX30 GBA1 ART1 EEF2K IL9R SCTR CHORDC1 ELAPOR1 KLHDC7A KIF4A CACHD1 TGM2 PLPP3 METAP1 IL1B KL SLC6A5 NGF ERBIN KCNJ9 RAB28 AADAT FZD10 EPHX1 ATP11A CTLA4 MAT1A TNS3 CFAP58 MXRA5 TMEM98 NFE2L1 PHC1 NUP54 H2AJ HDHD5 RAB33A KDELR2 DNAJC27 SLC49A3 EML4 CLPTM1L ERMP1 HOXB5 SPDL1 ESRRB TSSK3 SAT1 ALDH18A1 TMC7 TRH TTC8 PSEN1 C7orf57 CACNG2 PIBF1 SLC1A1 DNASE2B UNC80 SHISAL2A CCDC17 LRCH2 MYCL MNX1 PDCD5 HINT2 IFNLR1 LYAR CCNH ALKBH2 ARMC3 IRX2 PRKACB SPSB4 ADGRB1 TSHZ2 IQGAP1 B3GALT5 BMPR1A GPR55 CCDC42 PHYHD1 SMCO3 IL2RG CYTIP SYNJ2 KIAA0319 PLEKHA7 PITPNM3 AMY2B KLHL22 BRF1 SLC5A1 MC1R CD36 MEIOB IGF2 MSGN1 COX15 FOXN3 ESF1 ACAD10 COMT LRRC40 TRAPPC8 REPS1 NEMP2 AFF2 IL1RAP TM4SF1 PALMD PSMC1 NUDT12 CIZ1 FGF14 SQSTM1 PADI4 SEPTIN4 CENPP PNKD MOSPD2 MMP2 NRDE2 INPPL1 EIF2B5 DHX32 BPGM PRRT2 TBPL2 NAA11 GRIP1 FER ADAT1 KCNN1 CNIH3 RBBP4 AP2B1 GTPBP2 RUSC1 RELL2 SEPTIN11 ABCC8 DENND4C FBXO30 CRTC2 NDUFAF3 ADH1B POLR3G XRN1 KIDINS220 CA3 ACSL6 ERGIC3 PRMT8 CD3D GP9 RWDD1 MYO15A CD68 RALGAPA1 HMGCLL1 AQR CEP128 CLPS HAND2 RGS12 SLC10A2 LPP SLC39A12 ZC3H18 OXT CRACD VDR FHIP1A THSD1 LMX1B THPO CRTAC1 ASCC3 ABO IGSF11 ZNF839 BRCA2 PNRC2 AK3 RDH5 IL9 CCNB3 ENKD1 CARD11 TBC1D5 NRSN1 FMNL3 NUBP2 PTPN22 CLDN22 VCP JUN LYPLA1 ARID5A COLEC11 SYNJ1 DIS3 RPL5 ESYT2 PIGA LDB2 CALML5 FDX1 WARS2 SLAIN1 AKAP7 HK2 MPHOSPH10 DMKN RYR2 GIP GAA PLA2G12A TOMM20 MOCOS TRAPPC2B PLPBP UVSSA SNN SPHKAP LRP5 NINJ1 IHH DNAJC14 SLC22A16 CAMK4 CRLF2 SLU7 B3GALT4 IQGAP2 TRAF3 ACTR3B HSPB7 VNN2 MED28 SESN1 SACK1H RCAN2 TAPT1 NAV2 PTCHD3 MOB4 SHISAL1 RTN1 LRRC14B MAN2B2 COPS2 TAF1B CC2D2A EVI2A SLC4A7 ADAM10 TBX10 IGF2R NDUFAF5 FBXO22 PPFIBP2 COLEC12 TBXT EMC7 ONECUT1 MAPKAPK5 UNC119B KIAA1217 COG6 DSP ANXA2 IL5RA ABITRAM PRDM8 KLHL4 DRAM2 CPA1 SERTAD4 LTBP1 ANKRD46 LRRTM3 MRPL47 VBP1 ASS1 PCBP4 WIZ

Column: 41467_2019_9806_MOESM5_ESM.xls-Fold_change_1_2-UniProt_Gene_names; 41467_2019_9806_MOESM5_ESM.xls-Fold_change_1_2-UniProt_Gene_names_1
Caption: networks with potential roles in feather development and pigmentation (Supplementary Fig. 3, Supplementary Data **1**)  Supplementary Data 1
Genes (506): SLC22A3 RBBP7 NEK4 LDB2 CFL2 ELAVL4 NDE1 PPCDC DIP2C CLRN1 KIDINS220 RTN1 SNN GP9 TARS1 AADAT SYBU TTC32 MOSPD2 PARD3 DZANK1 XYLT2 WASF3 MC4R COPS2 TRAF3 NOD1 FZD10 FKBP10 ASZ1 HMGCLL1 NAV2 PDE4B IRX2 TM4SF1 SHISAL1 GNAT3 LRRC3 ABHD12 DNAJC27 HOXB5 LYAR PDCD5 TGM2 ABITRAM AKAP17A MAP3K1 PTCHD3 CEP83 TSHZ2 ANXA10 EBF1 ZNF281 MECR SHTN1 FBXO30 SIRT3 POSTN CLEC3B SLC25A21 SHISAL2A SUSD5 GLI2 LMX1B FLRT3 RHOC MMP2 EMC7 DLG3 LTBP1 OPRK1 HINT2 CCDC6 TBC1D5 TMEM196 CHST10 MKRN2 EIF2B5 ASS1 NFYB GNPTG GPT2 LRRC40 CENPP TMEM98 CERKL BZW2 SLC1A1 CYLD CLDN12 MPL MEP1A RWDD1 QTMAN PSEN1 ENPP4 TBPL2 COX7A2 MIB1 COG6 TUBD1 HAND2 SLC39A6 ADAT1 DAG1 GRIP1 SLC25A29 MAPKAPK5 CNIH3 TMTC2 KCNG3 NGF SMARCAL1 BMPR1A PDE6H ACP6 ERGIC3 HEATR5A ABCC8 CHRNA3 RBBP4 TNS3 VBP1 ELAPOR1 BCL2L1 GAA NRDE2 HEPACAM2 EXOSC7 CPSF2 FGF14 WARS2 GOT2 SUGT1 EPN3 LRRC1 MREG VEGFC FAM110B CC2D2A CLPTM1L SH3BP2 CCK LGR4 EIF4E2 METAP1 TAPT1 CYSTM1 CHIC2 SLU7 SLC16A14 ZMIZ1 CERK DRAM2 PLEKHA5 C1QTNF5 MTF1 IL1B SAT1 ALDH18A1 ENPP6 SLC22A16 NKAIN4 SLC6A5 CACNG2 PLEKHA7 LRRTM3 CYTIP KDM2B MOCOS CARHSP1 TTC39C DIS3 AP2B1 PLA2G12A TMEM130 ITFG2 DRC3 EML4 NUDT12 CHORDC1 PPIP5K2 KL PIGA SCTR SLCO2B1 JMJD8 MGAT5 ERBIN UBE2G2 DRD1 NAGPA EPHA6 LHPP DSP CRACD KLHL22 CAPS2 THPO RAB28 FER AFF2 THSD1 SPDL1 UROD CALML5 TMOD2 EPHX1 NINJ1 RLF GPAM CCDC42 NEMP2 HSD11B2 CD36 LRP5 NDUFAF2 PTPN14 PPP1R14C MICOS10 CREBRF KIAA0319 TPST2 RPAP3 CARD11 ZNF770 RALGAPA1 SCO1 GALNT1 IGF2R CETP MYCL MEIOB MAN2B2 SH3KBP1 KIAA1217 ACOD1 DMBX1 ZC4H2 NRSN1 PLPP5 HSPA2 NTN1 IQGAP1 C1QA INPPL1 PIBF1 PACC1 UBLCP1 SACK1H RPL5 ASIC1 SLC25A25 EEF2K SYN2 PCNP RBP4 TP63 HDHD5 TMC7 CANX COX6A1 IDE MPG AK3 SYNJ1 PALMD ATP11A RGS12 VPS11 PPP2R5D NUP54 TINAG GALNT15 STC1 KCNG4 EVI2A LYRM2 FBXL7 KLHL4 BROX SH3YL1 GTPBP2 NACC2 FGFR2 TMEM233 TMEM240 DBT P2RX4 TAF1B PPFIBP2 SLC49A3 MEI4 BRCA2 TRAF5 ARFIP2 DENND4C METTL6 SPHKAP PODN SLC37A1 VDR AP1G1 FGF13 PLPBP UTS2B KRIT1 ABO CTLA4 TMEM117 SCAPER LYPLA1 XRN1 SMCO3 PTX3 LRRC14B KCNQ5 ONECUT1 SYNJ2 SHOC2 PDE1A MAT1A ATP5F1A FBXO22 WASF2 TOMM20 MSGN1 HOXA4 HCN1 CYP39A1 NKX2-3 ARHGAP5 PHYH UNC119B LRCH2 CRIM1 BPHL AKAP7 MAFF SPTBN5 SPSB4 PACRGL WDR3 IL1RAP TRH FGFR1OP2 CDKL5 MXRA5 RASA1 IHH PHYHD1 ADAM23 RAB33A ALKBH2 SREBF2 PDS5A JUN CXCL8 SELENOF PITPNM3 TTC8 ANXA2 ANKRD46 SEC63 CAV1 NT5DC2 ST3GAL6 IGF2 IQGAP2 CLPS SLC10A2 PRPSAP2 NUCB2 DNASE2B PRMT8 SERTAD4 CLEC3A STK24 USP9X KIF4A AQR LY75 SQSTM1 CFAP99 ARMC3 HAT1 STT3A ZNF488 ESRRB PHC1 SELENOI ADGRF5 PTPRF PAPLN ZNG1A H2AC20 LPP LPAR6 BEND5 PSMC1 FDX1 CREB3L2 PNRC2 TRAPPC2 MPHOSPH10 TTLL5 ARMC1 BMPR1B MBTPS1 PCBP4 DCBLD2 ASCC3 COLEC11 RAI14 PDZRN4 ADGRB1 VIT FTCD CNPY1 BPGM LPL CNGA1 ADD1 RDH5 SESN1 MMEL1 LARS2 MTMR10 UQCR11 SNTG2 GPR55 CDH19 ATP13A2 REPS1 NUBP2 TRIL EP300 NIPA1 LITAF RCAN2 RYR2 CRLF2 MED28 ACSL6 SLAIN1 TBXT ENKD1 SAMD7 SCARF2 SH3BGRL3 FABP4 IL13RA2 ART1 DUOXA2 IGSF11 GEMIN2 CDK19 SLC13A1 CCNH DDX11 LPAR1 PGAP1 MLN RPL21 KCNJ9 COX7C CCDC186 IL5RA NEURL2 ZFC3H1 BRF1 CFAP58 B3GALT5 PPARG GYS2 MELTF KAT2B NME8 FOXN3 SHC4 KPNA2 NDUFAF5 RRP7A SLC38A6 GRPR COLEC12 CACHD1 COTL1 MYCBP2 ADAM10 RCOR3 ERMP1 CAMKK1 SYT10 C7orf57 EIF3A IL2RG DOCK8 AIG1 VCP ARVCF RNF13 CUL5 DEPDC1B DCLRE1C STK40

Column: 41467_2019_9806_MOESM5_ESM.xls-Fold_change_1_3-Gene_Symbol
Caption: networks with potential roles in feather development and pigmentation (Supplementary Fig. 3, Supplementary Data **1**)  Supplementary Data 1
Genes (336): CANX ZMIZ1 SHTN1 FGF13 LRRC40 TTC32 SLC5A1 OPRK1 LRP5 ASIC3 STEAP4 PACC1 RLF SMCO3 HSD11B2 TRAPPC2B MELTF MOSPD2 CERK RDH5 B3GALT5 SOX30 GDF11 POSTN AQR MICOS10 CUL5 NDUFS6 TUBD1 COX15 ABO RASA1 MSGN1 COTL1 NAV2 RBBP7 COX6A1 SHISAL1 BRF1 TRPV5 LRRTM3 SEPTIN11 RTN1 LURAP1L PITPNM3 TOMM20 CNIH3 PSEN1 PPFIBP2 FGF14 CFAP58 SMCO4 DNAI2 FAM110B TPST2 ENPP4 SKIDA1 HEATR5A ADGRF5 GNAT3 DENND4C CCNB3 BMPR1A SLC25A29 TMEM130 ARHGAP5 CYSTM1 CC2D2A LDB2 SREBF2 KLHL4 EXOSC7 SEPTIN4 CLPTM1L GTPBP2 SCTR MNX1 FZD10 RBBP4 BZW2 IL9 PIGA A1CF ACOD1 ADD1 RAB28 NODAL ACSL6 NIPA1 MEIOB SLC6A5 ENKD1 SH3BP2 PRKDC DCLRE1C RAB33A PHC1 TRAF3 DIP2C SLC37A1 CNPY1 PTX3 VASN CA3 TSSK3 NDUFAF3 GPR149 TMEM117 SREK1 CCDC42 NAA11 ZCCHC2 SAT1 SLC13A1 SUSD5 SLC39A6 ARID5A LGR4 SLU7 NDUFAF5 NME8 HK2 CHRNA3 BEND5 IQGAP2 MAFF ANKRD46 FLRT3 P2RX4 FBXO44 SH3YL1 AKAP7 SCAPER PGAP1 GPT2 ZNF770 MAP3K1 METTL6 CPA1 GLI2 NEK4 PCNP MRPL47 TMEM196 DIS3 CRACD SYNJ2 DEPDC1B PDE6H PCBP4 DBT CARHSP1 IL13RA2 CACNG2 C7orf57 SLC22A2 COG8 HOXA4 ITGA11 PDE1A PRMT8 SYN2 SQSTM1 TNFRSF6B DGCR2 ERMP1 DACH1 UBE2G2 NT5DC2 IL1B CD36 SLCO2B1 PODN ZBTB47 TGM2 VTCN1 TBC1D5 SPDL1 NGF LYRM4 NRSN1 SLC4A7 EVI2A RGS12 SHISAL2A NACC2 ATP11B EEF2K CAMK4 CLEC3B CRTC2 ELAVL4 KIF4A DGUOK ACTR3B RUSC1 CLRN1 TTC24 CCNH PNKD SYBU MGAT5 MC4R ENPP6 EPHX1 SNTG2 CD302 GOT2 RELL2 LRRC3 TTC39C NOMO3 DRC3 BMPR1B PDZRN4 MEP1A GJA4 NCKAP1L CAV1 VPS13A THPO SLC14A1 RALGAPA1 RAI14 PRRT2 SHC4 NLRC5 FBXO30 CLSPN CMYA5 ERBIN UROD FABP4 B3GALT4 RWDD1 COX7A2 FMNL3 HMGCLL1 CAMKK1 MTFP1 SH3KBP1 FGFR1OP2 STOX1 UQCR11 MBTPS1 MMEL1 SESN1 PDCD5 GJD3 ESRRB PPIP5K2 MREG CTLA4 IHH GYS2 VNN2 CHURC1 AMY2B CCDC138 HSP90AA1 SLC22A16 KIAA0319 TPTE MOCOS VIT NEURL2 RCAN2 GPR55 CD3D CFL2 SLC49A3 TSHZ2 CIZ1 IKBKE OTUD1 IFNLR1 ESYT2 NUCB2 C19orf12 WASF3 ZNF281 GALNT5 CAPS2 PPARG PHYHD1 FOXN3 SLC25A42 H2AJ ART1 GNPTG RNF13 HOXB5 CENPP NUDT12 OXT IL10RB KIAA1217 ZC4H2 C1QC TRH TTLL5 NDUFAF2 CRTAC1 IL2RA DMKN RNF17 PTPN14 WARS2 GALNT1 JUN NDE1 LPAR6 POLR3G COMT IFNB1 CARD11 SLC38A6 PTPRF DNAJC27 IL2RG LYPLA1 NTN1 PLPBP METAP1 CALHM4 VBP1 GPAM KCNG3 ADAM23 PADI4 AADAT IL9R TFCP2 CHST10 IL6 STRA6

Column: 41467_2019_9806_MOESM5_ESM.xls-Fold_change_1_3-UniProt_Gene_names; 41467_2019_9806_MOESM5_ESM.xls-Fold_change_1_3-UniProt_Gene_names_1
Caption: networks with potential roles in feather development and pigmentation (Supplementary Fig. 3, Supplementary Data **1**)  Supplementary Data 1
Genes (247): RASA1 RLF C1QA GPT2 PHYHD1 CHST10 PODN ERBIN PTPN14 PCNP SHTN1 PACC1 MGAT5 RGS12 MEI4 METAP1 GALNT1 SUSD5 NEK4 H2AC20 ASIC1 ESRRB SLCO2B1 NRSN1 NDE1 BEND5 ADD1 MC4R COTL1 LPAR6 PPFIBP2 TMEM117 AKAP7 CLPTM1L CLEC3B ELAVL4 MREG PSEN1 TRIL NAV2 TOMM20 SLC6A5 TGM2 RTN1 GNPTG LY75 LRRC40 CAPS2 NDUFAF2 METTL6 SCTR FAM110B POSTN SELENOF SESN1 SQSTM1 LGR4 P2RX4 EEF2K ADAM23 IL13RA2 NDUFAF5 RALGAPA1 GNAT3 TTC39C MBTPS1 IQGAP2 NTN1 SLC25A29 CAMKK1 CARHSP1 TPST2 NIPA1 MAFF SYN2 CHRNA3 DENND4C BRF1 UROD ZMIZ1 ENKD1 DIP2C EPHX1 NUCB2 HSD11B2 SHC4 WASF3 MMEL1 THPO HOXA4 SMCO3 SCAPER SLC38A6 PIGA ACOD1 GOT2 CCNH IL1B SPDL1 CXCL8 FLRT3 FBXO30 RAB28 FGF14 MICOS10 MOCOS ZNF770 RBBP4 FABP4 LRRC3 DNAJC27 SHISAL1 ANKRD46 ZNF281 TRAF3 FGF13 CFAP99 MAP3K1 HOXB5 ADGRF5 MOSPD2 DRC3 OPRK1 RCAN2 CCDC42 MELTF PTPRF TRAPPC2 PDE1A ENPP6 DCLRE1C BZW2 CENPP SNTG2 RDH5 LYPLA1 NGF RBBP7 SLC22A16 LDB2 CARD11 SH3KBP1 RAB33A ENPP4 CD36 LRP5 CNPY1 MEP1A CANX PDE6H MSGN1 CACNG2 PCBP4 CFAP58 CRACD WARS2 KIAA1217 NUDT12 ZNG1A UQCR11 KLHL4 ABO TTC32 CFL2 CLRN1 FZD10 KIAA0319 ZC4H2 JUN EVI2A DBT DEPDC1B NME8 SAT1 CUL5 RWDD1 PGAP1 GYS2 SYNJ2 PPARG PLPBP SH3YL1 RNF13 SLC39A6 AQR NT5DC2 PDZRN4 UBE2G2 ART1 SLC37A1 VIT BMPR1B PITPNM3 B3GALT5 IHH GLI2 COX7A2 TBC1D5 PDCD5 FOXN3 CNIH3 TTLL5 ARHGAP5 PTX3 SYBU SH3BP2 TRH GPR55 TSHZ2 AADAT FGFR1OP2 KCNG3 ERMP1 EXOSC7 SREBF2 MEIOB DIS3 C7orf57 SLU7 PHC1 HEATR5A CYSTM1 CC2D2A NEURL2 TUBD1 HMGCLL1 CERK PPIP5K2 COX6A1 VBP1 GTPBP2 GPAM LRRTM3 BMPR1A ACSL6 TMEM130 KIF4A CAV1 IL2RG RAI14 SLC49A3 TMEM233 SHISAL2A TMEM196 SLC13A1 PRMT8 CTLA4

Column: 41467_2019_9806_MOESM5_ESM.xls-Fold_change_1_4-Gene_Symbol
Caption: networks with potential roles in feather development and pigmentation (Supplementary Fig. 3, Supplementary Data **1**)  Supplementary Data 1
Genes (149): NEK4 PHYHD1 PADI4 ATP11B PDE6H IHH IQGAP2 THPO PITPNM3 METTL6 TSSK3 SKIDA1 CNIH3 TFCP2 TRH WARS2 DMKN SESN1 VASN AKAP7 CCNH P2RX4 KCNG3 TNFRSF6B IL2RA MMEL1 CA3 HEATR5A PACC1 SYNJ2 SQSTM1 SOX30 PPIP5K2 TTC32 A1CF ENPP6 IL2RG RGS12 CENPP CARD11 JUN HK2 GPAM MNX1 CNPY1 VTCN1 CLPTM1L RDH5 TSHZ2 RBBP7 DGUOK IKBKE RTN1 SLC22A16 DEPDC1B FOXN3 CAV1 B3GALT5 SCAPER FGF13 STOX1 GNAT3 SMCO4 EPHX1 ABO LRRC3 ESYT2 NODAL TMEM117 RASA1 MC4R ACOD1 SCTR CYSTM1 CRACD ADGRF5 CALHM4 SH3KBP1 HMGCLL1 SMCO3 PRKDC FBXO44 FZD10 VNN2 BMPR1B GYS2 C19orf12 COX15 VIT COMT CD36 IL9R PIGA PTX3 PDE1A TTC39C DRC3 ELAVL4 DCLRE1C EXOSC7 PDCD5 ACSL6 NDUFAF5 STEAP4 MAFF ADD1 OTUD1 AMY2B SHISAL2A DENND4C LGR4 SLC25A29 SHC4 IL9 CRTAC1 NT5DC2 BMPR1A HOXA4 CPA1 WASF3 IFNB1 POLR3G ACTR3B SYBU GPT2 NRSN1 MOCOS PNKD IL6 TTLL5 CC2D2A FBXO30 UQCR11 ZNF770 LPAR6 TRPV5 BZW2 SHISAL1 NDUFAF2 POSTN PCNP SLC4A7 IL1B EVI2A CAPS2 CHURC1 FABP4 SLC13A1 SNTG2

Column: 41467_2019_9806_MOESM5_ESM.xls-Fold_change_1_4-UniProt_Gene_names; 41467_2019_9806_MOESM5_ESM.xls-Fold_change_1_4-UniProt_Gene_names_1
Caption: networks with potential roles in feather development and pigmentation (Supplementary Fig. 3, Supplementary Data **1**)  Supplementary Data 1
Genes (110): LRRC3 CCNH SHISAL2A DENND4C KCNG3 WASF3 CAV1 CNPY1 ABO AKAP7 PDCD5 EVI2A WARS2 METTL6 PIGA GNAT3 IL2RG CAPS2 NT5DC2 POSTN SQSTM1 HEATR5A RASA1 SYNJ2 MOCOS CC2D2A ELAVL4 ZNG1A TTC39C PACC1 EPHX1 THPO ACOD1 FGF13 UQCR11 NEK4 RBBP7 CLPTM1L BZW2 SHC4 FOXN3 GYS2 PITPNM3 CNIH3 PHYHD1 RGS12 PPIP5K2 NDUFAF5 FABP4 MAFF IHH BMPR1B TTC32 RTN1 SH3KBP1 CFAP99 CRACD ADD1 SLC22A16 MC4R LPAR6 HMGCLL1 SESN1 PCNP CENPP MEI4 ADGRF5 RDH5 SMCO3 EXOSC7 SNTG2 SCAPER CARD11 DEPDC1B SYBU JUN FZD10 VIT TRIL DRC3 ZNF770 LGR4 CYSTM1 ACSL6 BMPR1A SCTR NDUFAF2 B3GALT5 TMEM117 FBXO30 DCLRE1C TRH P2RX4 TTLL5 SLC25A29 PTX3 MMEL1 IL1B PDE1A GPAM ENPP6 HOXA4 GPT2 IQGAP2 TSHZ2 PDE6H CD36 SLC13A1 NRSN1 SHISAL1
